Gene lists read by software from the paper's tables and supplementary files (Rummagene). Names were converted to human gene symbols, whatever the organism studied; row order is not kept.

Genes (141): ACP3 ADAMDEC1 ADAMTSL4 ADH1C AGXT AHI1 AIF1 BCL2A1 BOK BTN3A2 C1QB CASP1 CD163 CERS5 CHD9 CHMP1B CLDN18 CLEC2B CLEC2D CLEC7A COL1A1 COL3A1 CPA6 CSF1R CSTA CTSS CXCL10 CXCL11 CXCL8 CYP19A1 CYP2A13 DAZ2 DCDC1 DDX19A DPH6 DST EIF1AY EPSTI1 ERBB3 EVI2B FANCD2 FCER1G FKBP15 FLG2 FYB1 GBP1 GIMAP2 GLYAT GLYATL1 GPR82 GUCA1C H4C8 HACD1 HLA-DMA HLA-DOA HLA-DQA2 HOXD1 HOXD8 IFI44L IFNL2 IL18 IQCF3 ITGAM ITGB3 ITGB6 KIF14 KLHL6 KNL1 KRTAP9-3 LEPR LILRA2 LMBRD1 LYZ MAF MAML2 MMP12 MS4A4A MS4A7 MSR1 MUC7 MYO3B NCF2 NLGN4Y NPL NR1H4 NSUN4 OAS2 OR4F21 OR8D2 OTUD7B PATJ PCLAF PCNP PIK3AP1 PLAC8 PLN PNLIPRP3 POF1B POU2F2 POU4F1 PPP2R5C PSMD6 PTGS1 RAB20 RBL1 RGS1 RPS4Y1 SACK1C SAMSN1 SART3 SCIN SCML4 SEC24D SERPINA1 SERPINB2 SGO1 SLAMF7 SRPX2 SSX2 SSX3 ST7 TAGAP TFEC TLR7 TMLHE TNFAIP8 TNFSF13B TOP2A TREML4 TRIM5 UCP2 USP15 USP36 UTS2 VCAM1 WDR1 YBX3 ZDHHC21 ZNF479 ZNF709 ZNF789
Column: 41556_2024_1428_MOESM3_ESM.xlsx-Table_S1-Gene_signatures_of_GIM

Paper: PMC11178504
